Paper: PMC11252495
Source: Rummagene, which extracts columns of genes from supplementary tables. Genes are given as human symbols even where the study used another organism, and not in the table's order.

Column: CAM4-13-e7471-s001.xlsx-Table_S1-Unnamed_1
Genes (7): CREB5, GAPDH, CHST12, RIN3, PLEKHG1, RGS1, TESK2

Column: CAM4-13-e7471-s001.xlsx-Table_S2-Supplemental_Table_S2_Differentially_upregulated_genes_in_LCL_transfectants
Genes (267): ATXN7L1, IGFBP4, HTR6, OTUD1, LDLRAD4, IL13, WASHC3, MICAL2, SLC7A11, ARHGAP23, LHFPL6, CAV1, PRR18, COL16A1, TBXT, SPIRE1, RASGRP1, LAMP3, ITPR1, LY75, ZDBF2, GOLIM4, PAPLN, IL18R1, CHN1, HAVCR2, ANKRD24, HDIP1, RBMS2, FAM171B, LGMN, RAI14, PLEKHG1, IL1R1, CCNG2, SELL, WHAMM, VLDLR, F8, CCR6, SRGAP1, CHAC1, MARCHF8, SESN1, ACO1, RAP1GAP2, ADTRP, CHST4, TANC1, BEX3, PTPRE, CHST12, INKA2, TNFRSF25, TNFAIP3, OTP, NAMPT, TCAF1, EPB41L1, PBX4, HECA, MIB2, CSGALNACT1, PIK3R3, IL12RB2, NR2F2, PCTP, PDE9A, KCNQ5, ZNF862, CETP, ZNF384, MARVELD1, PRAG1, SLC18B1, PNRC1, TNFSF8, BMP4, CDC42BPA, RASA1, PPFIBP1, KLHL24, SLC9A2, MEIS2, CREBRF, JADE3, IVL, ACKR3, TCAF2, EPAS1, NMNAT2, IL1R2, EPDR1, XCL1, TUBE1, LYPD6B, PLAU, NIPAL4, PDK1, UACA, ENTPD2, CD48, SERPINB10, TNFSF15, ZBTB38, NR4A2, ARHGEF6, ARRB1, GPR153, MEGF6, GNPDA1, THEMIS2, GNB4, ATP2B4, ERC1, ANKRD37, ADAMDEC1, ARHGEF28, NHSL1, SRGN, INHBE, KCNN3, CLEC2D, TMEM37, MYC, DGKI, FLT1, GPR155, EIF4A2, DSC2, PDE3B, KCNQ1, EGR3, PPP1R13B, NRCAM, ITGB8, CXCR4, BCAT1, PATJ, NOL4L, CACNA2D1, ZNF154, TLN2, AHI1, NDRG1, CD109, PRRT3, DSC3, STXBP1, LRP12, SLC37A2, IGF1R, LRP6, RAB3B, FAM174B, SUSD4, EDNRA, SCARF1, NR4A1, TPBG, GPD2, EDA2R, TSC22D3, FERMT2, ABHD17C, SYNPO, CYTIP, SIAH2, SORT1, CR2, TWSG1, KCNC4, ABCC5, TBC1D30, PITPNC1, DTNB, EPHB4, MAN2A1, SH3RF1, PARD3, PTPN12, SERPINB9, PRDM1, ZBTB10, PHLPP1, SYTL3, ZNF32, GFOD1, EVI2A, PERP, CXCL8, FNDC3B, IL6ST, TESK2, EGR2, MAL, SLC12A6, PLD1, C3orf52, SCIMP, CPEB1, PFKFB4, SYNPO2L, RORA, DUSP2, CCL20, CCR8, ITGB1, ZNF337, RGS1, NR1D2, SLC5A3, SMAD1, ADA, ASCL1, RAB12, ALPK2, PMAIP1, CXCL10, ZC3H12C, ZNF25, RASA2, P4HA2, DST, BCAS1, DPPA4, RFLNB, ITGB5, STAT5A, EGR1, GALNT14, FZD7, HHAT, PTPN3, CD274, CREB5, TFDP2, CASP1, SLC41A1, NREP, GIMAP2, MST1, LATS2, TP53INP1, HDGFL3, EBF1, IPCEF1, MAP4K4, WDFY3, VEGFA, UVSSA, MYO5B, MT2A, MAGI3, FRMPD2, RIN3, ADM2, CD55, SLC67A1, PSTPIP2, NCOA1, CITED2, PAM, ARB2A, L3MBTL4, SLC35F3, TNFSF4

Column: CAM4-13-e7471-s001.xlsx-Table_S3-Supplemental_Table_S3_Differentially_upregulated_genes_in_clinical_samples_Z-fusion-positive_ALL_vs_others
Genes (182): CREB5, SMAGP, PRKAR2B, SIK1, DOK2, DNAJC1, SOCS3, PTTG1IP, EGR1, ATP9A, SNX30, IFI44L, GALNT6, PCDH10, EGFL7, STAT2, MOB3A, DAPK1, LMO2, MOB3B, GADD45B, ZNF384, DNMT3B, PPP1R16B, H2BC21, SERPINF1, TAMALIN, DERL3, MAP3K8, ICAM2, MPIG6B, SMOX, STAG3, NFIX, MAFF, TESK2, TEX30, AGAP3, VNN1, SALL4, FRMD8, NRARP, ABHD17C, HSH2D, ID2, SKI, NPTX1, USP36, ABCC1, SNAI1, ADCY6, EGR3, DEF8, SH2B3, ITGA6, NR4A2, CSRNP2, IFI44, SLC25A30, CD300LF, MDK, SCN3A, ITGA9, SPHK1, ETV3, S100A16, TMT1A, CEACAM1, PLEKHG1, H2AC8, GOLIM4, FYB1, CNN3, RGS1, ZBTB46, LATS2, TTC28, SLC39A3, SLC7A5, TP53I11, NXN, MTURN, CHI3L2, OLFML2A, PHLDB3, UNC13B, FLT3, ACP5, FTH1, NECTIN2, TNRC18, ZFPM1, CD33, ATF3, GNA15, IER5L, BEX3, CALN1, NR4A1, SLC35E1, CXCL12, RGS18, WFS1, DIRAS1, CDK17, LRRC32, H3C4, FOSL2, SLC2A3, NHERF2, SPP1, H1-2, ADGRL1, ZNF469, SHANK3, RAI1, ENTPD1, TMCC3, GATA3, MED26, CEBPA, ARRDC2, MYRIP, EXOSC4, NPDC1, P2RX5, EMILIN2, SPRY1, CD69, LPAR6, OSM, PTPRD, DLL1, RILPL2, QSOX2, MBOAT1, MMP11, HBEGF, IRS2, HHEX, GPM6B, FSCN1, RIN3, TPM4, MEX3B, HS6ST1, H1-0, BMP3, NEU4, ADGRE2, GPR183, PRKX, SOCS5, MMP14, MN1, CBX4, CHST12, ESAM, SH3GL1, HSPA1B, SESN2, CD34, ITGAE, NDRG1, CXCL16, NR4A3, DDIT4, CCNJL, MACROD2, AP1B1, TBC1D16, MYBPC2, SYTL2, TAF13, TFPI, PTCH1, SERPINB6, SLC35D2, TTC7B, PALM, FRMD4A, SPART
